Source: Rummagene, which extracts columns of genes from supplementary tables. Genes are given as human symbols even where the study used another organism, and not in the table's order.

Genes (1678): AAK1, AAR2, AARS1, AATF, ABCB1, ABCF2, ABI1, ABI2, ABLIM1, ABRAXAS2, ABT1, ACACA, ACAP1, ACBD3, ACBD5, ACIN1, ACTB, ACTC1, ACTL6A, ACTN4, ACTR1A, ACTR1B, ACTR2, ACTR3, ADD3, ADNP, ADRM1, AFDN, AFF1, AFF4, AFTPH, AGGF1, AGO1, AGO2, AGR2, AGRN, AHCY, AHCYL1, AHNAK, AIFM1, AIMP1, AIMP2, AIP, AKAP11, AKAP13, AKAP8, AKAP8L, AKT1S1, ALB, ALDH18A1, ALKBH8, ALYREF, AMOTL2, AMPD2, ANAPC1, ANAPC16, ANAPC7, ANK3, ANKHD1, ANKRD11, ANKRD17, ANKRD26, ANKRD50, ANKS1A, ANKS4B, ANP32A, ANP32B, ANP32E, AP3B1, AP3D1, AP3M1, AP3S1, AP3S2, APBA3, APLP2, APP, ARCN1, ARFGEF1, ARHGAP12, ARHGAP23, ARHGAP27, ARHGAP32, ARHGAP45, ARHGEF1, ARHGEF10L, ARHGEF11, ARHGEF12, ARHGEF2, ARHGEF5, ARHGEF7, ARID1A, ARID1B, ARID3A, ARID4B, ARID5B, ARIH1, ARIH2, ARK2N, ARL14EP, ARL6IP4, ARPC1B, ARPC2, ARPC4, ARPC5, ARPC5L, ARVCF, ASCC1, ASCC2, ASCC3, ASDURF, ASPH, ASPSCR1, ATAD3A, ATAD3B, ATAD3C, ATF7IP, ATG3, ATRX, ATXN2, ATXN2L, AURKAIP1, BABAM1, BABAM2, BAG2, BCKDHA, BCL7B, BCLAF1, BCR, BEND3, BGN, BICDL2, BIRC6, BLOC1S1, BLOC1S2, BLOC1S3, BLOC1S4, BLOC1S5, BLTP3A, BMP2K, BMS1, BNIP2, BOD1L1, BOP1, BPTF, BRD2, BRD3, BRIX1, BRPF3, BSDC1, BTF3, BTF3L4, BUD23, BYSL, BZW1, C11orf98, C12orf57, C19orf53, C1QBP, C8orf33, CA9, CAD, CALCOCO1, CALM1, CALR, CALU, CAMK2B, CAMK2D, CANX, CAPN2, CAPNS1, CAPRIN1, CAPS, CAPZA1, CAPZA2, CAPZB, CARD9, CASC3, CAVIN1, CBLL1, CBX1, CBX3, CBX5, CCAR1, CCAR2, CCDC102A, CCDC124, CCDC137, CCDC47, CCDC6, CCDC82, CCDC86, CCDC9, CCDC97, CCNL1, CCNL2, CCNT1, CCT2, CCT3, CCT4, CCT5, CCT6A, CCT7, CCT8, CD2BP2, CD44, CDC26, CDC27, CDC34, CDC37, CDC42BPB, CDC42BPG, CDC42EP4, CDC42SE2, CDC73, CDH1, CDK11B, CDK2AP1, CDK2AP2, CDK9, CDYL, CENPB, CENPE, CERT1, CETN2, CFAP97, CFB, CFDP1, CFL1, CGN, CHAMP1, CHCHD1, CHD1, CHD2, CHD3, CHD4, CHD8, CHERP, CHLSN, CHRAC1, CHTF18, CHTOP, CIAO1, CIAO2A, CIAO2B, CKAP4, CLASRP, CLINT1, CLIP1, CLNS1A, CLP1, CLSPN, CLTA, CLTB, CLTC, CNOT12, CNPY4, CNTRL, COLGALT1, COPA, COPB1, COPB2, COPE, COPG1, COPG2, COPRS, COPS3, COPS4, COPS6, COPS7B, COPZ1, CORO1B, COX4I1, COX5A, COX5B, COX6B1, COX6C, COX7A2L, CPSF2, CPSF3, CPSF4, CPSF7, CRTC2, CRYBG1, CSDE1, CSN1S1, CSN2, CSN3, CSNK1A1, CSNK1E, CSNK2A1, CSNK2A2, CSNK2B, CTBP2, CTDP1, CTNNA1, CTNNB1, CTNNBL1, CTNND1, CTPS1, CTR9, CTSD, CTSZ, CTTN, CTTNBP2NL, CUL4A, CWC15, CWC22, CWC27, CYC1, CYFIP1, DAP, DAP3, DARS1, DAXX, DBN1, DBNDD2, DBNL, DBT, DCAF1, DCAF16, DCAF6, DCAF8, DCTN1, DCTN2, DCTN3, DCTN4, DCTN5, DCTN6, DDA1, DDOST, DDRGK1, DDX1, DDX10, DDX17, DDX18, DDX21, DDX23, DDX24, DDX27, DDX28, DDX3X, DDX41, DDX42, DDX46, DDX47, DDX5, DDX50, DDX52, DDX54, DDX56, DEK, DENND4C, DERL1, DHX15, DHX30, DHX37, DHX38, DHX9, DKC1, DLAT, DNAAF10, DNAJA1, DNAJB11, DNAJC21, DNAJC9, DNTTIP2, DOCK7, DPF2, DPY30, DR1, DRAP1, DRG2, DTNBP1, DUS2, DUSP12, DYNC1H1, DYNC1I2, DYNLRB2, EAF1, EBNA1BP2, ECM2, EDC4, EDEM3, EDRF1, EED, EEF1A1, EEF1A2, EEF1B2, EEF1D, EEF1E1, EEF1G, EEF2, EEF2K, EFTUD2, EHMT1, EHMT2, EID1, EIF1AD, EIF2B2, EIF2B3, EIF2B4, EIF2B5, EIF2S3, EIF3A, EIF3B, EIF3C, EIF3D, EIF3E, EIF3F, EIF3G, EIF3H, EIF3I, EIF3J, EIF3K, EIF3L, EIF4A1, EIF4A2, EIF4A3, EIF4E, EIF4E2, EIF4G1, EIF4G2, EIF4G3, EIF5, EIF5B, EIF6, ELAC2, ELAVL1, ELL, ELL2, ELL3, ELOA, ELOB, ELOC, ELP1, EMD, EML2, EML3, EML4, ENY2, EPB41, EPB41L1, EPB41L5, EPPK1, EPRS1, ERBIN, ERC1, ERCC5, ERF, ERH, ERI1, ERICH1, ERP44, ESF1, ETF1, ETV6, EXOSC1, EXOSC10, EXOSC3, EXOSC4, EXOSC6, EXOSC8, EXPH5, F8A1, FAM111B, FAM120A, FARP1, FAU, FBL, FBRS, FBXO42, FEM1B, FIP1L1, FKBP15, FKBP5, FKBP8, FLII, FLNA, FMR1, FNBP1L, FNBP4, FRY, FRYL, FTH1, FTL, FTSJ3, G3BP1, G3BP2, GADD45GIP1, GAN, GANAB, GAPDH, GAPVD1, GAR1, GATAD2A, GATAD2B, GATB, GATC, GCC2, GCNT3, GEMIN5, GEMIN6, GIGYF2, GINS3, GIT1, GMNN, GNL1, GNL2, GNL3, GOLGA2, GOLGB1, GOLIM4, GOLM2, GORASP1, GPALPP1, GPATCH1, GPATCH2, GPATCH8, GPBP1L1, GPC1, GPC4, GPHN, GPN1, GPS1, GPS2, GRIPAP1, GRWD1, GSE1, GSN, GSPT1, GSTP1, GTF2A1, GTF2E1, GTF2E2, GTF2F1, GTF2F2, GTF3A, GTF3C1, GTF3C4, GTF3C5, GTPBP1, GTPBP10, GTPBP2, GTPBP4, GYG1, GYS1, H1-0, H1-10, H1-2, H1-3, H1-4, H1-5, H2AC11, H2AC6, H2AZ1, H2BC12, H2BC14, H2BC18, H2BC5, H3C1, H4C1, HADHA, HADHB, HARS2, HAT1, HCFC1, HCN4, HDAC1, HDAC2, HDAC4, HDAC5, HDAC6, HDGF, HDGFL2, HDLBP, HEATR3, HEATR5B, HECTD1, HEMK2, HEXIM1, HEXIM2, HIGD1A, HIRIP3, HJURP, HLA-A, HMGB1, HMGN5, HNRNPA0, HNRNPA1, HNRNPA2B1, HNRNPA3, HNRNPAB, HNRNPC, HNRNPF, HNRNPH1, HNRNPH3, HNRNPK, HNRNPL, HNRNPM, HNRNPR, HNRNPU, HNRNPUL1, HNRNPUL2, HOMEZ, HP1BP3, HRNR, HSD17B10, HSP90AA1, HSP90AB1, HSP90B1, HSPA1A, HSPA4L, HSPA5, HSPA8, HSPA9, HSPD1, HSPG2, HSPH1, HTATSF1, HUS1, HUWE1, IARS1, IFFO2, IFT20, IFT57, IFT74, IFT81, IFT88, IGF2BP2, IGF2BP3, IGFN1, IKBKG, IMPDH1, IMPDH2, INF2, ING4, INIP, INTS3, IPO7, IQGAP1, IRS1, IRS2, ISY1, ITGA6, ITGB4, ITPKB, ITPRID2, IWS1, JADE3, JAKMIP3, JCAD, JMJD6, JUP, KANK1, KANK2, KARS1, KAT7, KBTBD7, KCMF1, KCTD5, KDM1A, KDM2A, KGD4, KIF13B, KIF15, KIF21A, KIF3A, KIF3B, KIF5B, KLC4, KLHDC4, KLK6, KPNA1, KPNA2, KPNA3, KPNA4, KPNA6, KPNB1, KRT1, KRT10, KRT14, KRT16, KRT17, KRT18, KRT19, KRT2, KRT20, KRT5, KRT6A, KRT74, KRT8, KRT80, KRT9, LALBA, LARP1, LARP4, LARP4B, LARP7, LARS1, LBR, LCORL, LEO1, LGALS3BP, LIG1, LIG3, LIMA1, LIN7C, LLPH, LMAN1, LMNA, LMNB1, LMO7, LMTK1, LMTK2, LNPK, LONP1, LPIN2, LRBA, LRRC1, LRRC36, LRRC47, LRRC59, LRRFIP1, LRRFIP2, LSG1, LSM1, LSM12, LSM14B, LSM2, LSM3, LSM4, LSM6, LSM7, LSM8, LTV1, LUC7L, LUC7L2, LYAR, LZTS2, MACF1, MADD, MAGED1, MAGED2, MAP3K2, MAP3K4, MAP4K4, MAP7, MAPK1, MAPRE1, MAPRE3, MARS1, MATR3, MAX, MBD2, MBD3, MCAT, MCM2, MCM3, MCM4, MCM5, MCM6, MCM7, MDC1, MDN1, MEA1, MEAF6, MECOM, MED21, MEPCE, METTL1, MEX3C, MFAP1, MIA2, MIA3, MICAL3, MIEF1, MIER1, MINK1, MKI67, MLEC, MLLT3, MLPH, MPHOSPH10, MPLKIP, MRGBP, MRPL1, MRPL10, MRPL11, MRPL12, MRPL13, MRPL14, MRPL15, MRPL16, MRPL17, MRPL18, MRPL19, MRPL2, MRPL20, MRPL21, MRPL22, MRPL23, MRPL24, MRPL27, MRPL28, MRPL3, MRPL30, MRPL32, MRPL33, MRPL34, MRPL35, MRPL37, MRPL38, MRPL39, MRPL4, MRPL40, MRPL41, MRPL42, MRPL43, MRPL44, MRPL45, MRPL46, MRPL47, MRPL48, MRPL49, MRPL50, MRPL51, MRPL52, MRPL53, MRPL55, MRPL57, MRPL58, MRPL9, MRPS10, MRPS11, MRPS12, MRPS14, MRPS15, MRPS16, MRPS17, MRPS18A, MRPS18B, MRPS18C, MRPS2, MRPS21, MRPS22, MRPS23, MRPS25, MRPS26, MRPS27, MRPS28, MRPS30, MRPS31, MRPS33, MRPS34, MRPS35, MRPS5, MRPS6, MRPS7, MRPS9, MSH6, MT-CO2, MTA1, MTA2, MTA3, MTDH, MTERF4, MTREX, MUC5AC, MVP, MYBBP1A, MYH10, MYH14, MYH9, MYL12B, MYL6, MYL6B, MYO18A, MYO1C, MYO1D, MYO5B, MYO9B, MZT2A, NAA15, NABP2, NACA, NACC1, NAP1L1, NAP1L4, NARS1, NARS2, NASP, NAT10, NBEAL2, NBN, NCAPD2, NCAPH, NCBP1, NCBP2, NCBP3, NCKAP1, NCOR1, NCOR2, NDE1, NDEL1, NDRG3, NEDD4L, NEK9, NELFE, NFKBIL1, NHP2, NIFK, NIPBL, NKAPD1, NKAPL, NKRF, NOA1, NOB1, NOC2L, NOC4L, NOL3, NOL4L, NOL7, NOL9, NOLC1, NOM1, NONO, NOP10, NOP14, NOP16, NOP2, NOP53, NOP58, NOPCHAP1, NOS1AP, NPM1, NPM3, NRDC, NRP1, NSFL1C, NSUN2, NSUN4, NT5C2, NUCB1, NUCKS1, NUCLEOLIN, NUDC, NUDT21, NUFIP2, NUMA1, NUP107, NUP133, NUP43, NUP85, NUP98, NUSAP1, OGDH, OGFOD1, OGFR, OGT, OLA1, OS9, OSBPL3, OSBPL8, OXA1L, P4HA1, P4HA2, P4HB, PA2G4, PABIR2, PABPC1, PABPC4, PABPN1, PACSIN2, PAF1, PAGR1, PARD3, PARD6B, PARG, PATJ, PATL1, PAXIP1, PBXIP1, PCBP1, PCMT1, PCNA, PDAP1, PDCD10, PDCD2, PDCD4, PDCL3, PDE12, PDE3B, PDE4D, PDIA3, PDIA4, PDIA6, PDRG1, PELO, PELP1, PES1, PEX10, PEX14, PEX5, PFDN1, PFDN2, PFDN6, PHACTR2, PHACTR4, PHAX, PHF5A, PHF6, PHKG2, PHRF1, PIH1D1, PLCH1, PLEC, PLEKHG3, PLK1, PLPBP, PLRG1, PML, PNISR, PNN, PNO1, POF1B, POGZ, POLE3, POLE4, POLR1C, POLR1D, POLR1G, POLR2A, POLR2B, POLR2C, POLR2D, POLR2E, POLR2F, POLR2I, POLR2J, POLR2K, POLR2M, POLR3A, POLR3B, POLR3C, POLR3D, POLR3E, POLR3F, POLR3K, POMP, POP1, POP4, POP7, PPAN, PPFIA1, PPIH, PPIP5K1, PPM1G, PPP1CA, PPP1CB, PPP1R12A, PPP1R12C, PPP1R1B, PPP1R2, PPP1R37, PPP1R7, PPP1R9A, PPP1R9B, PPP2CB, PPP2R1A, PPP2R3C, PPP2R5E, PPP4C, PPP4R1, PPP4R2, PPP4R3A, PPP4R3B, PPP5C, PPP6C, PPP6R1, PPP6R2, PPP6R3, PPT1, PQBP1, PRCC, PRDX1, PRKAR1A, PRKAR2A, PRKCSH, PRKDC, PRKRA, PRKRIP1, PRMT5, PROSER2, PRP4K, PRPF3, PRPF31, PRPF38A, PRPF4, PRPF40A, PRPF6, PRPF8, PRRC2A, PRRC2B, PRRC2C, PSMA1, PSMA2, PSMA5, PSMA6, PSMA7, PSMB6, PSMC1, PSMC2, PSMC3, PSMC4, PSMC5, PSMC6, PSMD1, PSMD11, PSMD12, PSMD2, PSMD3, PSMD4, PSMD5, PSMD6, PSMD7, PSME3, PSME4, PSMG1, PTCD1, PTCD3, PTGES3, PTMA, PTMS, PTOV1, PTPN14, PTRH2, PUF60, PURB, PWP1, PYGL, QARS1, QTRT1, QTRT2, RAB11FIP4, RAB3GAP1, RABEP1, RABL6, RACK1, RAD18, RAD21, RAD54L2, RALGAPA1, RALY, RAN, RANBP10, RANBP2, RANBP3, RANBP9, RANGAP1, RAP1GAP, RAPGEF6, RARRES1, RARS1, RBBP4, RBBP7, RBM10, RBM17, RBM25, RBM33, RBM34, RBM39, RBM4, RBM42, RBM5, RBM7, RBM8A, RBX1, RCC1, RCL1, RCN2, RCOR3, REPIN1, REPS1, RERE, RETREG2, RETREG3, RFC2, RFC4, RFC5, RIC8A, RING1, RIOK1, RIOK2, RIOK3, RMDN2, RMDN3, RNASET2, RNF111, RNF113A, RNF187, RNF220, RNH1, RNPS1, RO60, ROCK1, ROCK2, RPAP1, RPAP2, RPAP3, RPL10, RPL10A, RPL11, RPL12, RPL13, RPL13A, RPL14, RPL15, RPL17, RPL18, RPL18A, RPL19, RPL21, RPL22, RPL23, RPL23A, RPL24, RPL26, RPL26L1, RPL27, RPL27A, RPL28, RPL29, RPL3, RPL30, RPL31, RPL32, RPL34, RPL35, RPL35A, RPL36, RPL36A, RPL36AL, RPL37, RPL37A, RPL38, RPL39, RPL4, RPL5, RPL6, RPL7, RPL7A, RPL7L1, RPL8, RPL9, RPLP0, RPLP1, RPLP2, RPN1, RPN2, RPP14, RPP25, RPP25L, RPP30, RPP38, RPS10, RPS11, RPS12, RPS13, RPS14, RPS15, RPS15A, RPS16, RPS17, RPS18, RPS19, RPS2, RPS20, RPS21, RPS23, RPS24, RPS25, RPS26, RPS27, RPS27A, RPS27L, RPS28, RPS29, RPS3, RPS3A, RPS4X, RPS5, RPS6, RPS7, RPS8, RPS9, RPSA, RPUSD4, RRBP1, RRP12, RRP15, RRP9, RSL1D1, RSL24D1, RTCB, RTF1, RTN3, RTN4, RUVBL1, RUVBL2, RWDD1, S100A16, S100A4, S100A6, SACK1D, SACK1G, SACK1H, SAE1, SAFB, SAFB2, SAP130, SAP30BP, SARS2, SART1, SART3, SCAF1, SCAF11, SCRIB, SCRN1, SDAD1, SDC4, SDF2, SDF2L1, SEC13, SEC16A, SEC23IP, SEC24B, SEC61B, SEC62, SEC63, SENP3, SEPSECS, SERBP1, SET, SETD1A, SETD1B, SETD2, SETD7, SF1, SF3A1, SF3A2, SF3A3, SF3B1, SF3B2, SF3B3, SF3B4, SF3B5, SF3B6, SFN, SFPQ, SFXN3, SH2D3A, SH3GL1, SIN3A, SIN3B, SINHCAF, SIRT1, SKIC8, SLAIN2, SLC12A2, SLC25A11, SLC25A5, SLC4A1AP, SLC7A6OS, SLK, SLTM, SLX9, SMAD3, SMARCA2, SMARCA4, SMARCA5, SMARCAD1, SMARCB1, SMARCC1, SMARCC2, SMARCD2, SMARCE1, SMC1A, SMC2, SMC3, SMC4, SMCO3, SMG5, SMG9, SMN1, SNAPC2, SNAPC4, SNAPIN, SND1, SNRNP200, SNRNP40, SNRNP70, SNRPA, SNRPA1, SNRPB, SNRPB2, SNRPC, SNRPD1, SNRPD2, SNRPD3, SNRPE, SNRPF, SNRPG, SNTB1, SNTB2, SNU13, SNX33, SNX5, SNX9, SON, SP100, SPAG9, SPATS2L, SPECC1L, SPINT2, SPTAN1, SPTBN1, SPTY2D1, SQSTM1, SRP14, SRP19, SRP54, SRP68, SRP72, SRP9, SRPK1, SRRM1, SRRM2, SRRT, SRSF1, SRSF10, SRSF11, SRSF2, SRSF3, SRSF4, SRSF5, SRSF6, SRSF7, SRSF9, SS18, SS18L1, SSB, SSBP1, SSR1, SSR4, SSRP1, STAG1, STAG2, STAU1, STAU2, STIP1, STK24, STK4, STRIP1, STRN, STRN3, STRN4, STUB1, SUB1, SUDS3, SUGT1, SUMO1, SUMO3, SUPT16H, SUPT4H1, SUPT5H, SUPT6H, SURF2, SURF6, SUZ12, SYNCRIP, SYTL2, TAF15, TAF4, TAF6, TAF7, TAF8, TAOK2, TARDBP, TARS1, TATDN1, TBC1D17, TBC1D4, TBL1XR1, TBL2, TCEAL1, TCOF1, TCP1, TECR, TEX264, TFAP4, TFEB, TFG, TFRC, TGM2, TGS1, THRAP3, THUMPD1, THYN1, TJP1, TJP2, TJP3, TLE3, TMED9, TMEM132A, TMEM259, TMOD3, TMX4, TNFAIP2, TNIK, TNIP2, TNRC18, TOE1, TONSL, TOP1, TOP2B, TOR4A, TP53, TP53BP1, TPM1, TPM2, TPM3, TPM4, TPP2, TPR, TRA2A, TRA2B, TRIM26, TRIM28, TRIM41, TRIM44, TRIO, TRIOBP, TRIP10, TRIP4, TRMT1, TRMT10A, TRMT10C, TRMT11, TRMT112, TRMT5, TRMU, TRNT1, TRUB2, TSPYL1, TSR1, TSR2, TSSC4, TUBA1B, TUBA4A, TUBB, TUBB2A, TUBB3, TUBB4A, TUBB4B, TUBB6, TUBGCP2, TUBGCP3, TUFM, TUT7, TXNDC5, U2AF2, U2SURP, UACA, UBA2, UBE2I, UBE2O, UBR4, UBR5, UBTF, UBXN7, UGGT1, UGT1A9, UIMC1, UNC45A, UPF2, UPF3B, UQCRB, UQCRC1, UQCRC2, UQCRH, UQCRQ, URI1, USO1, USP10, USP15, USP21, USP39, USP47, USP7, USP9X, UTP14A, UTP23, UTP25, UTP3, UTRN, VARS1, VCF1, VCP, VIL1, VPS26A, VPS51, VPS52, VPS72, VWA1, WAPL, WASF2, WASHC2A, WASHC2C, WASHC3, WASHC4, WASHC5, WBP11, WDHD1, WDR12, WDR13, WDR18, WDR33, WDR43, WDR5, WDR55, WDR6, WDR62, WDR70, WDR77, WDR82, WIZ, WRNIP1, WTAP, WWC1, XIAP, XRCC1, XRCC4, XRCC5, XRCC6, XRN2, YAP1, YARS1, YBX1, YBX2, YBX3, YTHDC1, YWHAB, YWHAE, YWHAG, YWHAH, YWHAQ, YWHAZ, ZC3H18, ZC3H4, ZC3HAV1, ZCCHC8, ZFP91, ZFYVE19, ZGPAT, ZMYM2, ZMYND8, ZNF316, ZNF326, ZNF428, ZNF511, ZNF574, ZNF593, ZNF622, ZNF638, ZNF888, ZNRD2, ZNRF2, ZRANB2
Column: elife-110991-supp2.xlsx-Sheet2-Gene

Genes (1403): AAK1, AARS1, ABCF2, ABI2, ABRAXAS2, ABT1, ACACA, ACAP1, ACBD5, ACIN1, ACTB, ACTL6A, ACTN4, ACTR1A, ADD3, ADNP, ADRM1, AFDN, AFF1, AFF4, AFTPH, AGO1, AGO2, AGRN, AHCY, AHCYL1, AHNAK, AIFM1, AIMP1, AIMP2, AIP, AKAP11, AKAP13, AKAP8, AKAP8L, AKT1S1, ALB, ALDH18A1, ALKBH8, ALYREF, AMOTL2, AMPD2, ANAPC1, ANAPC7, ANKHD1, ANKRD11, ANKRD17, ANKRD50, ANKS1A, ANKS4B, ANP32A, ANP32B, ANP32E, AP3B1, AP3D1, AP3M1, AP3S1, AP3S2, APBA3, APLP2, APP, ARCN1, ARHGAP12, ARHGAP23, ARHGAP27, ARHGAP32, ARHGEF1, ARHGEF11, ARHGEF2, ARHGEF5, ARHGEF7, ARID1A, ARID1B, ARID3A, ARID4B, ARIH1, ARIH2, ARK2N, ARL14EP, ARL6IP4, ARPC1B, ARPC2, ARPC4, ARPC5L, ARVCF, ASCC1, ASCC2, ASCC3, ASPH, ASPSCR1, ATAD3A, ATAD3B, ATF7IP, ATG3, ATRX, ATXN2L, AURKAIP1, BABAM1, BABAM2, BAG2, BCKDHA, BCL7B, BCLAF1, BCR, BEND3, BGN, BIRC6, BLOC1S1, BLOC1S2, BLOC1S3, BLOC1S4, BLOC1S5, BLTP3A, BMP2K, BMS1, BOP1, BPTF, BRD2, BRD3, BRIX1, BSDC1, BUD23, BYSL, C11orf98, C12orf57, C19orf53, C1QBP, C8orf33, CA9, CAD, CALCOCO1, CALR, CALU, CANX, CAPN2, CAPRIN1, CAPS, CAPZA1, CAPZA2, CAPZB, CARD9, CASC3, CAVIN1, CBLL1, CBX1, CBX3, CBX5, CCAR1, CCAR2, CCDC124, CCDC47, CCDC6, CCDC82, CCDC86, CCDC9, CCNL1, CCNL2, CCNT1, CCT2, CCT3, CCT4, CCT5, CCT6A, CCT7, CCT8, CD2BP2, CD44, CDC26, CDC27, CDC34, CDC37, CDC42BPB, CDC42EP4, CDC73, CDH1, CDK11B, CDK2AP1, CDK9, CDYL, CENPB, CENPE, CERT1, CFDP1, CFL1, CGN, CHAMP1, CHCHD1, CHD1, CHD2, CHD3, CHD4, CHD8, CHERP, CHLSN, CHRAC1, CHTF18, CHTOP, CIAO1, CIAO2A, CIAO2B, CKAP4, CLASRP, CLIP1, CLNS1A, CLSPN, CLTA, CLTB, CLTC, CNOT12, COLGALT1, COPA, COPB1, COPB2, COPE, COPG1, COPG2, COPRS, COPS3, COPS4, COPS7B, COPZ1, CORO1B, COX4I1, COX5A, COX5B, COX6B1, COX7A2L, CPSF2, CPSF3, CSDE1, CSN1S1, CSN2, CSN3, CSNK2A1, CSNK2A2, CSNK2B, CTDP1, CTNNA1, CTNNB1, CTNNBL1, CTNND1, CTR9, CTSD, CTSZ, CTTN, CTTNBP2NL, CUL4A, CWC15, CWC22, CWC27, CYC1, CYFIP1, DAP, DAP3, DARS1, DAXX, DBN1, DBNDD2, DBNL, DCAF1, DCAF16, DCTN1, DCTN2, DCTN3, DCTN4, DCTN5, DCTN6, DDA1, DDOST, DDX10, DDX17, DDX18, DDX21, DDX23, DDX24, DDX27, DDX28, DDX3X, DDX42, DDX46, DDX47, DDX50, DDX52, DDX54, DDX56, DEK, DENND4C, DERL1, DHX15, DHX30, DHX38, DHX9, DKC1, DNAAF10, DNAJB11, DNAJC21, DNTTIP2, DPF2, DPY30, DR1, DRAP1, DRG2, DTNBP1, DUS2, DUSP12, EAF1, EBNA1BP2, EDC4, EDRF1, EED, EEF1A1, EEF1A2, EEF1B2, EEF1D, EEF1E1, EEF1G, EEF2, EEF2K, EFTUD2, EHMT1, EHMT2, EIF1AD, EIF2B2, EIF2B3, EIF2B4, EIF2B5, EIF2S3, EIF3A, EIF3B, EIF3C, EIF3D, EIF3E, EIF3F, EIF3G, EIF3H, EIF3I, EIF3J, EIF3K, EIF3L, EIF4A1, EIF4A3, EIF4E, EIF4E2, EIF4G1, EIF4G2, EIF4G3, EIF5, EIF5B, ELAC2, ELAVL1, ELL, ELL2, ELL3, ELOA, ELOB, ELOC, ELP1, EMD, EML2, EML3, EML4, ENY2, EPB41, EPB41L1, EPB41L5, EPPK1, EPRS1, ERBIN, ERCC5, ERF, ERH, ERI1, ERP44, ESF1, ETF1, ETV6, EXOSC10, EXOSC3, EXOSC4, EXOSC6, EXOSC8, EXPH5, FAM111B, FAM120A, FARP1, FAU, FBL, FBRS, FBXO42, FEM1B, FIP1L1, FKBP15, FKBP5, FKBP8, FLII, FMR1, FNBP1L, FNBP4, FRY, FRYL, FTH1, FTL, FTSJ3, G3BP1, G3BP2, GADD45GIP1, GANAB, GAPVD1, GATAD2A, GATAD2B, GATB, GATC, GCNT3, GEMIN5, GIGYF2, GINS3, GIT1, GMNN, GNL1, GNL2, GNL3, GOLGA2, GOLGB1, GOLIM4, GOLM2, GPALPP1, GPATCH2, GPATCH8, GPBP1L1, GPC1, GPHN, GPN1, GPS2, GRIPAP1, GRWD1, GSE1, GSN, GSPT1, GSTP1, GTF2A1, GTF2E1, GTF2E2, GTF2F1, GTF2F2, GTF3C4, GTF3C5, GTPBP1, GTPBP10, GTPBP2, GTPBP4, GYG1, GYS1, H1-0, H1-10, H1-2, H1-3, H1-4, H1-5, H2AC11, H2AC6, H2AZ1, H2BC12, H2BC14, H2BC18, H2BC5, H3C1, H4C1, HADHA, HADHB, HARS2, HAT1, HCFC1, HCN4, HDAC1, HDAC2, HDAC6, HDGF, HDGFL2, HDLBP, HEATR3, HEATR5B, HECTD1, HEXIM1, HIRIP3, HMGB1, HMGN5, HNRNPA0, HNRNPA1, HNRNPA2B1, HNRNPA3, HNRNPC, HNRNPF, HNRNPK, HNRNPL, HNRNPM, HNRNPR, HNRNPU, HNRNPUL1, HNRNPUL2, HOMEZ, HP1BP3, HRNR, HSD17B10, HSP90AA1, HSP90AB1, HSP90B1, HSPA1A, HSPA4L, HSPA5, HSPA8, HSPA9, HSPD1, HSPG2, HSPH1, HTATSF1, HUWE1, IARS1, IFFO2, IFT20, IFT57, IFT74, IFT81, IGF2BP2, IGF2BP3, IGFN1, IMPDH1, IMPDH2, INF2, ING4, INIP, IPO7, IQGAP1, IRS1, ITGB4, ITPRID2, IWS1, JADE3, JAKMIP3, JMJD6, JUP, KANK1, KANK2, KARS1, KAT7, KBTBD7, KCMF1, KDM1A, KGD4, KIF13B, KIF15, KIF21A, KIF3B, KIF5B, KLC4, KLHDC4, KLK6, KPNA1, KPNA2, KPNA3, KPNA4, KPNA6, KPNB1, KRT1, KRT17, KRT18, KRT19, KRT2, KRT20, KRT5, KRT8, KRT9, LALBA, LARP1, LARP4, LARP4B, LARP7, LARS1, LBR, LCORL, LEO1, LGALS3BP, LIMA1, LIN7C, LLPH, LMNA, LMNB1, LMO7, LMTK1, LMTK2, LONP1, LPIN2, LRBA, LRRC1, LRRC47, LRRC59, LRRFIP1, LRRFIP2, LSG1, LSM12, LSM14B, LSM2, LSM3, LSM4, LSM6, LSM7, LSM8, LTV1, LUC7L2, LYAR, MACF1, MADD, MAGED1, MAGED2, MAP3K2, MAP7, MAPRE1, MARS1, MATR3, MAX, MBD2, MBD3, MCAT, MCM2, MCM3, MCM4, MCM5, MCM6, MCM7, MDC1, MDN1, MEA1, MEAF6, MECOM, MEPCE, MEX3C, MFAP1, MIA2, MIA3, MICAL3, MIEF1, MKI67, MLEC, MLLT3, MLPH, MPHOSPH10, MRPL1, MRPL10, MRPL11, MRPL12, MRPL13, MRPL14, MRPL15, MRPL16, MRPL17, MRPL18, MRPL19, MRPL2, MRPL20, MRPL21, MRPL22, MRPL23, MRPL24, MRPL27, MRPL28, MRPL3, MRPL30, MRPL32, MRPL33, MRPL34, MRPL35, MRPL37, MRPL38, MRPL39, MRPL4, MRPL40, MRPL41, MRPL42, MRPL43, MRPL44, MRPL45, MRPL46, MRPL47, MRPL48, MRPL49, MRPL50, MRPL51, MRPL52, MRPL53, MRPL55, MRPL57, MRPL58, MRPL9, MRPS10, MRPS11, MRPS12, MRPS14, MRPS15, MRPS16, MRPS17, MRPS18A, MRPS18B, MRPS18C, MRPS2, MRPS21, MRPS22, MRPS23, MRPS25, MRPS26, MRPS27, MRPS28, MRPS30, MRPS31, MRPS33, MRPS34, MRPS35, MRPS5, MRPS6, MRPS7, MRPS9, MSH6, MTA1, MTA2, MTA3, MTDH, MTERF4, MTREX, MUC5AC, MVP, MYH10, MYH14, MYH9, MYL12B, MYL6, MYL6B, MYO18A, MYO1C, MYO1D, MYO9B, MZT2A, NABP2, NACA, NACC1, NAP1L1, NAP1L4, NARS1, NARS2, NASP, NAT10, NBN, NCAPD2, NCBP1, NCBP2, NCBP3, NCOR1, NCOR2, NDE1, NDRG3, NEDD4L, NELFE, NFKBIL1, NHP2, NIPBL, NKAPD1, NKRF, NOA1, NOB1, NOC4L, NOL4L, NOL7, NOL9, NOLC1, NOM1, NONO, NOP10, NOP14, NOP16, NOP2, NOP53, NOP58, NOPCHAP1, NPM1, NPM3, NRDC, NRP1, NSFL1C, NSUN2, NSUN4, NT5C2, NUCB1, NUCKS1, NUCLEOLIN, NUDC, NUDT21, NUFIP2, NUMA1, NUP107, NUP133, NUP43, NUP85, NUP98, OGDH, OGFR, OGT, OLA1, OSBPL3, OSBPL8, P4HA1, P4HA2, P4HB, PA2G4, PABIR2, PABPC1, PABPC4, PABPN1, PACSIN2, PAF1, PAGR1, PARD3, PARD6B, PARG, PATJ, PATL1, PAXIP1, PBXIP1, PCBP1, PCNA, PDAP1, PDCD10, PDCD4, PDE12, PDE4D, PDIA3, PDIA4, PDIA6, PDRG1, PELO, PELP1, PES1, PEX10, PEX14, PEX5, PFDN2, PFDN6, PHACTR2, PHACTR4, PHAX, PHF5A, PHRF1, PIH1D1, PLEC, PLEKHG3, PLK1, PLPBP, PML, PNISR, PNN, PNO1, POF1B, POGZ, POLE3, POLR1C, POLR1D, POLR1G, POLR2A, POLR2B, POLR2C, POLR2E, POLR2J, POLR2K, POLR2M, POLR3A, POLR3C, POLR3D, POLR3E, POLR3K, POP1, POP4, POP7, PPFIA1, PPIH, PPM1G, PPP1CA, PPP1CB, PPP1R12A, PPP1R12C, PPP1R1B, PPP1R9B, PPP2CB, PPP2R1A, PPP2R5E, PPP4C, PPP4R2, PPP4R3A, PPP4R3B, PPP6C, PPP6R1, PPP6R3, PQBP1, PRDX1, PRKAR2A, PRKCSH, PRKRA, PRKRIP1, PRMT5, PROSER2, PRP4K, PRPF3, PRPF31, PRPF38A, PRPF4, PRPF40A, PRPF6, PRPF8, PRRC2A, PRRC2B, PRRC2C, PSMA1, PSMA7, PSMB6, PSMC1, PSMC2, PSMC3, PSMC4, PSMC5, PSMC6, PSMD1, PSMD11, PSMD12, PSMD2, PSMD3, PSMD4, PSMD5, PSMD6, PSME4, PSMG1, PTCD3, PTGES3, PTMA, PTMS, PTOV1, PUF60, PURB, PWP1, PYGL, QARS1, QTRT1, QTRT2, RAB11FIP4, RAB3GAP1, RABEP1, RABL6, RACK1, RAD18, RAD21, RALGAPA1, RALY, RAN, RANBP2, RANBP3, RANBP9, RANGAP1, RAP1GAP, RARRES1, RARS1, RBBP4, RBBP7, RBM10, RBM17, RBM25, RBM33, RBM34, RBM39, RBM4, RBM42, RBM7, RBM8A, RBX1, RCC1, RCN2, RCOR3, REPIN1, REPS1, RERE, RETREG2, RETREG3, RFC2, RFC4, RFC5, RING1, RIOK1, RIOK2, RIOK3, RMDN3, RNASET2, RNF113A, RNF187, RNF220, RNH1, RNPS1, RO60, ROCK2, RPAP1, RPAP2, RPAP3, RPL10, RPL10A, RPL11, RPL12, RPL13, RPL13A, RPL14, RPL15, RPL17, RPL18, RPL18A, RPL19, RPL21, RPL22, RPL23, RPL23A, RPL24, RPL26, RPL26L1, RPL27, RPL27A, RPL28, RPL29, RPL3, RPL30, RPL31, RPL32, RPL34, RPL35, RPL35A, RPL36, RPL36A, RPL36AL, RPL37, RPL37A, RPL38, RPL39, RPL4, RPL5, RPL6, RPL7, RPL7A, RPL7L1, RPL8, RPL9, RPLP0, RPLP1, RPLP2, RPN1, RPP14, RPP25, RPP25L, RPP30, RPP38, RPS10, RPS11, RPS12, RPS13, RPS14, RPS15, RPS15A, RPS16, RPS17, RPS18, RPS19, RPS2, RPS20, RPS21, RPS23, RPS24, RPS25, RPS26, RPS27, RPS27A, RPS28, RPS29, RPS3, RPS3A, RPS4X, RPS5, RPS6, RPS7, RPS8, RPS9, RPSA, RRBP1, RRP12, RRP15, RRP9, RSL1D1, RSL24D1, RTCB, RTF1, RTN4, RUVBL1, RUVBL2, RWDD1, S100A16, S100A4, S100A6, SACK1G, SACK1H, SAE1, SAFB, SAP130, SAP30BP, SARS2, SART1, SART3, SCAF1, SCRIB, SDAD1, SDC4, SDF2, SDF2L1, SEC13, SEC16A, SEC24B, SEC61B, SEC62, SEC63, SENP3, SEPSECS, SERBP1, SET, SETD2, SETD7, SF3A1, SF3A2, SF3A3, SF3B1, SF3B2, SF3B3, SF3B4, SF3B5, SF3B6, SFN, SFPQ, SH2D3A, SH3GL1, SIN3A, SIRT1, SKIC8, SLC12A2, SLC25A11, SLC25A5, SLC4A1AP, SLC7A6OS, SLK, SLTM, SLX9, SMAD3, SMARCA2, SMARCA4, SMARCA5, SMARCAD1, SMARCB1, SMARCC1, SMARCC2, SMARCD2, SMARCE1, SMC1A, SMC3, SMN1, SNAPIN, SND1, SNRNP200, SNRNP40, SNRNP70, SNRPA, SNRPA1, SNRPB, SNRPB2, SNRPC, SNRPD1, SNRPD2, SNRPD3, SNRPE, SNRPF, SNRPG, SNTB1, SNU13, SNX5, SON, SP100, SPAG9, SPATS2L, SPECC1L, SPTAN1, SPTBN1, SPTY2D1, SQSTM1, SRP14, SRP19, SRP54, SRP68, SRP72, SRP9, SRPK1, SRRM1, SRRM2, SRRT, SRSF1, SRSF10, SRSF11, SRSF2, SRSF3, SRSF4, SRSF5, SRSF6, SRSF7, SRSF9, SS18, SSB, SSBP1, SSR4, SSRP1, STAG1, STAG2, STAU1, STAU2, STIP1, STK24, STK4, STRIP1, STRN, STRN3, STRN4, STUB1, SUB1, SUDS3, SUGT1, SUMO1, SUPT16H, SUPT4H1, SUPT5H, SUPT6H, SURF2, SURF6, SUZ12, SYNCRIP, TAF15, TAF4, TAF7, TAF8, TAOK2, TARS1, TATDN1, TBC1D4, TBL2, TBXT, TCEAL1, TCOF1, TCP1, TEX264, TFAP4, TFEB, TFG, TFRC, TGM2, TGS1, THRAP3, THUMPD1, THYN1, TJP1, TJP2, TJP3, TMEM132A, TMOD3, TNIK, TNIP2, TNRC18, TOE1, TONSL, TOP1, TP53, TP53BP1, TPM1, TPM2, TPM3, TPM4, TPP2, TPR, TRA2A, TRA2B, TRIM26, TRIM28, TRIM41, TRIM44, TRIO, TRIOBP, TRIP10, TRIP4, TRMT1, TRMT10C, TRMT11, TRMT112, TRMT5, TRMU, TSPYL1, TSR1, TSSC4, TUBA1B, TUBB, TUBB2A, TUBB3, TUBB4A, TUBB4B, TUBB6, TUFM, TUT7, TXNDC5, U2SURP, UBE2I, UBE2O, UBR4, UBR5, UBTF, UBXN7, UGT1A9, UNC45A, UPF2, UPF3B, UQCRB, UQCRC1, UQCRC2, UQCRH, UQCRQ, URI1, USO1, USP10, USP15, USP21, USP39, USP47, USP7, USP9X, UTP14A, UTP23, UTP25, UTP3, UTRN, VARS1, VCF1, VCP, VIL1, VPS26A, VWA1, WAPL, WASHC2A, WASHC2C, WASHC3, WASHC4, WBP11, WDHD1, WDR13, WDR18, WDR33, WDR43, WDR5, WDR55, WDR62, WDR70, WDR77, WDR82, WIZ, WRNIP1, WTAP, WWC1, XIAP, XRCC1, XRCC4, XRCC5, XRCC6, XRN2, YARS1, YBX1, YBX3, YTHDC1, YWHAB, YWHAE, YWHAG, YWHAH, YWHAQ, YWHAZ, ZC3H18, ZC3H4, ZC3HAV1, ZCCHC8, ZFP91, ZGPAT, ZMYM2, ZNF316, ZNF326, ZNF511, ZNF593, ZNF622, ZNRD2, ZRANB2
Column: elife-110991-supp2.xlsx-Sheet3-Gene

Paper: PMC13750796 (part 1 of 2)
